Paper: PMC5293806
Gene lists read by software from the paper's tables and supplementary files (Rummagene). Names were converted to human gene symbols, whatever the organism studied; row order is not kept.

Column: fcvm-04-00001.nxml--Gene_symbol
Caption: Specifically, only genes with twofold increase or decrease were considered significant (Tables 2 and **3**)  Downregulated genes in HCAECs stimulated with serum from Cs of acute coronary syndromes patientsCXCR4IL 10CCNG2CDKN1BCFHIL 33NAMPTTBETSTAT1RAB5ACCNG1SENP7IL 5VLDLRTNFSF10
Genes (12): CCNG1, CCNG2, CDKN1B, CFH, CXCR4, NAMPT, RAB5A, SENP7, STAT1, TBX21, TNFSF10, VLDLR
